Gene lists read by software from the paper's tables and supplementary files (Rummagene). Names were converted to human gene symbols, whatever the organism studied; row order is not kept.

Genes (10): C3, IL1B, IL6, NOS2, PMM1, RPLP0, SDHA, SRY, TNF, ZFX
Column: 41593_2026_2400_MOESM2_ESM.xlsx-Table_S15-Supplementary_Table_15_Primers_sequences

Genes (179): ATP6V0E1, ATP6V1C1, BCL2A1, BIRC3, BLNK, C3, CACNA2D4, CARD11, CARD9, CASP1, CASP10, CASP4, CASP5, CASP8, CCL2, CCL20, CCL3, CCL3L1, CCL4, CCL4L2, CCL5, CCL7, CCL8, CCR1, CCR5, CD14, CD36, CD4, CD40, CD86, CLEC7A, CORO1A, CSF1, CSF1R, CSF2RB, CTSB, CTSL, CTSS, CX3CR1, CXCL1, CXCL10, CXCL12, CXCL16, CXCL2, CXCL3, CXCL8, CXCR1, CYBA, CYBB, DOCK2, DUSP2, DUSP6, EBI3, EGR2, EGR3, FCER1G, FCGR1A, FCGR2A, FCGR3A, FCGR3B, FGR, GBP1, GBP2, GNG10, GNGT2, GRK3, GSDMD, HCK, HK2, HLA-B, HLA-C, HLA-DMA, HLA-DMB, HLA-DPA1, HLA-DQA1, HLA-DQB1, HLA-DRB1, HLA-DRB5, HLA-E, HLA-F, HMOX1, HSPA1B, HSPA1L, ICAM1, IFI16, IFNAR1, IFNAR2, IFNGR2, IGF1, IKBKE, IL10RB, IL12RB1, IL13RA1, IL17RA, IL18, IL1A, IL1B, IL1R2, IL1RN, IL6R, IL6ST, IL7R, IRF1, IRF7, ITGA4, ITGA5, ITGB2, ITGB3, JAK3, LAMP2, LDHAL6B, LIF, LTB, LY96, LYN, M6PR, MAP2K3, MAP3K8, MKNK1, MLKL, MMP9, MRC1, NAIP, NAMPT, NCF2, NCF4, NFATC1, NFKB1, NFKBIA, NLRC4, NOD2, NR4A1, OAS2, OLR1, PFKFB3, PIK3AP1, PIK3CG, PLAU, PLCB2, PLCG2, PSTPIP1, PTEN, PTGS2, PYCARD, RAB7B, RAC2, RELB, RIPK1, RIPK3, S100A8, S100A9, SGK1, SOCS3, SPP1, STING1, SYK, TGFB1, TGFBR2, TICAM1, TICAM2, TLR1, TLR2, TLR3, TLR4, TLR6, TLR7, TLR8, TLR9, TNF, TNFAIP3, TNFSF13, TNFSF13B, TNFSF15, TNFSF18, TNFSF8, TRPM2, TRPV2, TUBB1, VAV1
Column: 41593_2026_2400_MOESM3_ESM.xlsx-Figure_2b-Fig_2b_Chord_plot_showing_upregulated_genes_and_their_associated_KEGG_pathways_in_microglia_following_IL-17A_treatment

Genes (10): CD68, DCX, HEXB, MERTK, OLFML3, SATB2, SOX11, SOX2, SOX4, TBR1
Column: 41593_2026_2400_MOESM3_ESM.xlsx-Extended_data_figure_5b-Unnamed_10; 41593_2026_2400_MOESM3_ESM.xlsx-Extended_data_figure_5b-Unnamed_11

Paper: PMC13633116
